Paper: PMC13788201
Gene lists read by software from the paper's tables and supplementary files (Rummagene). Names were converted to human gene symbols, whatever the organism studied; row order is not kept.

Column: 41698_2026_1774_MOESM2_ESM.xlsx-Sheet1-Features
Genes (119): ABL2, ACTN1, ALDH2, ANGPTL4, ANXA1, ANXA2, ANXA5, ARHGAP18, ARRDC3, ATP6V1B2, B3GNT5, CALR, CAPG, CAPN2, CCL13, CCL20, CD109, CD151, CD36, CEBPA, CHI3L1, CLEC5A, CLIP4, CNIH4, COLEC12, CST6, CTSC, CXCL1, CXCL16, CXCL2, CXCL3, CXCL8, CYP1B1, DDX21, DHRS3, DUSP2, DUSP6, EMP1, EMP3, ENG, ENO2, EREG, ERRFI1, FAM20C, FLNA, FN1, FOSL1, FOSL2, FTL, GADD45A, HEXB, HPCAL1, HSPA5, IER3, IFNGR2, IL1A, IL1RN, INHBA, IRAK1, LDHA, LGALS1, LGALS3, LGMN, LMNA, LRP12, LY6E, MAPK13, MAPK6, MGAT1, MGST1, MIDN, MMP19, MRC1, MYADM, NPL, NT5E, NUPR1, P4HB, PHLDA2, PKM, PLAUR, POR, PPIF, PPT1, PRNP, PTGS2, PTPN12, QPCT, QSOX1, RGCC, RIOK3, RIPK2, RNASE1, S100A10, S100A11, S100A6, SCD, SDF2L1, SEC61G, SEMA3C, SERPINE1, SGK1, SH3BGRL3, SLC2A3, SPOCD1, TBC1D2, TGM2, TIMP1, TIPARP, TMSB4X, TOMM40, TPM4, TREM1, TTC39B, UPP1, VCAN, VWA5A, YWHAG, ZFP36L1
